Paper: PMC11381702
Gene lists read by software from the paper's tables and supplementary files (Rummagene). Names were converted to human gene symbols, whatever the organism studied; row order is not kept.

Column: lupus-11-2.nxml-Table_2-Unnamed_0; lupus-11-2.nxml-Table_3-Unnamed_0; lupus-11-2.nxml-Table_4-Unnamed_0
Genes (10): GAS6, ICAM1, SELP, TNFSF12, CXCL12, CXCL10, VEGFA, SELE, ADAMTS13, CCL2

Column: lupus-11-2-s001.pdf-0-Unnamed_0
Genes (6): CXCL10, ADAMTS13, CCL2, CXCL12, GAS6, ICAM1
